Paper: PMC7185038
Gene lists read by software from the paper's tables and supplementary files (Rummagene). Names were converted to human gene symbols, whatever the organism studied; row order is not kept.

Column: peerj-08-9021-s001.xlsx-targets_of_upregulated_miRNA-Common_elements_in_List_1_List_2
Caption: target genes, GO annotation and KEGG pathway enrichment analysis were performed by using DAVID (**Table S1**)  Functional analysis of the AILI-related target genesThe results of GO annotation and KEGG pathway enrichment analysis  Click here for additional data file
Genes (55): ABCB1, ABCC1, ABCC2, ACTB, ACTN4, ALDH9A1, ANXA2, ARG1, BAX, C3, CA3, CANX, CAP1, CCDC80, CCL2, CCT5, CDS1, CHRM3, CPS1, CTNNB1, CXCL1, DNAJB9, ECHDC1, ECHS1, ERN1, F2RL3, FADS1, FASN, GSTO1, HAVCR1, HMGB1, HMOX1, IGF1, IL11, IL6, MAT1A, NR5A2, OCIAD1, PDLIM5, PLS3, PNP, PNRC1, PTGES2, RDH13, RGN, S100A11, SESN2, SOD2, SUOX, TAGLN2, TGFBR1, TMEM117, UNC93B1, VEGFA, ZDHHC23

Column: peerj-08-9021-s001.xlsx-targets_of_downregulated_miRNA-Common_elements_in_List_1_List_2
Genes (36): ABCC1, ACTN4, BPNT1, C3, CANX, CAP1, CCT5, CKB, CYP2B6, DBT, DHFR, E2F1, EIF4EBP2, ERN1, FADS1, GANAB, GRK4, GSTM3, HLA-B, HMGB1, HRH2, JUND, LRAT, MAP1LC3B, MTPN, NOTCH1, SERPING1, SESN2, SLPI, SOD2, TMED7, TMEM38B, TTR, USP5, VEGFA, WASL
